Source: Rummagene, which extracts columns of genes from supplementary tables. Genes are given as human symbols even where the study used another organism, and not in the table's order.

Genes (6): CTLA4, ENTPD1, FGL2, NT5E, PDCD1, TIGIT
Column: fimmu-14-1301074.nxml--Gene
Caption: suggest that glycolysis reduces the expression of FoxP3, CD25, PD-1, CTLA-4, and ICOS ( **Table 1**)  Genes and molecules associated with Treg functionCTLA-4PD-1CD39CD73TIGITFGL2

Genes (5): CTLA4, ENTPD1, FGL2, NT5E, TIGIT
Column: fimmu-14-1301074.nxml--Encoding_protein
Caption: suggest that glycolysis reduces the expression of FoxP3, CD25, PD-1, CTLA-4, and ICOS ( **Table 1**)  Genes and molecules associated with Treg functionCTLA-4PD-1CD39CD73TIGITFGL2

Paper: PMC10749924
